Gene lists read by software from the paper's tables and supplementary files (Rummagene). Names were converted to human gene symbols, whatever the organism studied; row order is not kept.

Genes (2193): CCDC28A, SDF2, IVNS1ABP, HSPA13, JAM3, FIS1, MX2, L3HYPDH, UGGT2, PAPSS2, PFDN6, MYL12B, NDUFV2, TIMMDC1, OXNAD1, RASA1, PPME1, FKBP4, HSP90AB1, ADAMTS1, IFIH1, HSPA12A, CSNK1A1, CALD1, PURA, MGP, PTPN9, SELENBP1, MSRA, NRDC, AK4, ALDH1A1, DYNC1LI1, EPM2AIP1, PRRC1, EEF1A1, UQCRC1, UFM1, ANPEP, HAX1, ITGA3, ETF1, PTER, LARS2, NHLRC2, SLC25A4, SOD2, EFNB1, TECRL, SUPT16H, RGL2, COQ10B, AKR7A3, COA6, REXO2, MSRB1, ATAD1, GOLIM4, HDLBP, MCCC1, GOLGA3, PAK2, BGN, VDAC2, SOD1, SEC11A, PARL, CLCC1, VPS52, SNX1, PLXND1, STRN3, MRPL9, CD74, NDUFC1, ITGA5, C1orf21, ALDH4A1, NUP155, NEK9, ALG11, COTL1, CRYAB, TSN, GPNMB, PCBD2, PITPNA, DHRS11, SRSF3, ACYP2, GLYR1, EIF3F, FSD2, TP53I11, CUEDC2, PLCB4, FASTKD1, FABP3, ATP5PO, ACAP2, GLYAT, UBE2Q1, ARL6IP5, POPDC1, GANC, CREB1, TMEM201, CSRP2, RPRD1A, CKM, CPT1B, GRHPR, ACBD6, CUTA, KYAT1, BPNT2, ACBD3, NT5C3A, GBE1, OPA1, JAM2, EEF1B2, SH3GLB1, TSLIG1, CYBC1, MPP7, PDK1, VBP1, TAP1, HDDC2, UBE4B, FXN, RBM15, GNPAT, NSUN4, RPL4, GLUL, SETD3, F10, ATP5MK, WDR81, ATP1B1, FN3KRP, MRM3, AFG1L, SLMAP, MRPL41, EIF3K, RIC8A, NAALAD2, MAP4K4, PRKAB2, RPL3, CAND2, UBAP2L, PPP1R3A, MRPL11, UEVLD, DIABLO, ATP6V0D1, COPB2, CTIF, CPB2, CCDC186, GPD1L, CLPTM1, CORO1B, PPP4R1, TMED2, CLIC1, TXN2, ANKRD1, ARMC1, TXNIP, LGALS8, CNOT9, SDHAF3, TNS1, UQCRB, PRRC2C, PLOD2, CHMP1A, STXBP3, PVR, RPL26, LRIG1, PDP1, ERLEC1, FMC1-LUC7L2, FNBP1, MTFR1L, TRMU, ANXA11, LTA4H, POLDIP2, MYCT1, SEC24D, MDH1, SAE1, FGL1, PML, MIMS1, GMFB, TK2, CDK5, GALNT2, RNF11, THNSL2, SERPING1, DST, VCPIP1, ACTR2, NIPSNAP1, DOCK5, EDNRA, ALDOC, EIF4E2, PIR, LDB3, COX7A2L, HNRNPC, SIAE, H3C13, LBP, COQ4, TSC22D4, GC, LMAN2, SCRN1, NDE1, AFDN, GRB14, FXR1, NUB1, SERPINF2, MTHFR, ENO3, RPS2, SLC25A35, MDH2, ECPAS, PCSK1N, MRPL17, PIK3R1, KIF1B, YWHAZ, GCC2, MBL2, THNSL1, ADPGK, HIP1, PRKAA2, OSBPL1A, MYORG, ARF4, ANP32B, YIF1B, LRRC40, AQP1, RPS3A, POR, TM9SF2, IVD, L2HGDH, TBL2, TUBG1, SERINC1, PLOD1, ARVCF, UBA2, G3BP2, IDH3A, CCN2, ANKRD17, MTCH2, RTCB, FSTL1, PPP2R2A, MCAT, SEC23B, LDLRAP1, SPARC, CAPZA2, SLC25A12, AKR7L, CTTN, COL6A3, JPH2, PRPS1L1, TM9SF3, OAS2, TAGLN2, TAPBP, CLIP2, ACSF3, FKBP9, ARHGAP17, CRYZ, CYP20A1, NDUFAF5, CFI, CALU, BRD3, TUBA4A, MAN2A2, NFIA, G6PD, MTG1, FLAD1, CNIH4, STAU2, GGA2, ARHGAP1, NIPSNAP2, CHCHD5, TAOK3, AOC3, CAVIN4, STAM2, FAM185A, COL5A1, CKMT2, EIF3I, ISCU, CFAP36, FRMD5, MRPS30, SERPINB1, HIBCH, NAA50, HK2, NMI, GBA1, MRPL53, CBR4, RCN1, CISD3, TAX1BP3, SRGAP1, MOCS1, EHD1, ABRA, SCAMP3, TDRD3, MRPL22, RHOG, BUD23, CRP, NNT, ARL6, FKBP7, MCFD2, GRAP2, MACROH2A2, S100A6, NDUFA3, GSTO1, ADSS1, ARHGEF2, SVIL, TMED4, PDHX, SPAG1, OASL, DDX20, USP46, PYCARD, SLIRP, C19orf12, MAPKAPK3, GOLGB1, KIAA1217, SAP18, IFI35, LYRM1, SNX9, GOLT1B, COQ10A, PRKACB, SERPINB9, KIF3A, SCRN2, COX5A, JCAD, KCTD12, GPX1, FITM1, FMR1, MT-ND6, NDUFS3, ACAA1, SLC25A3, MIEN1, TTN, KTN1, THTPA, AGL, PHGDH, TRIP11, LAMC1, MBLAC2, DDX6, REEP3, MYH1, EML4, PDLIM5, MRPL55, ARFGEF3, PTGES3L, MRPS27, BIN2, C1R, NDUFA2, PRPF19, INSR, PCCA, RPL12, TNFAIP8, ASRGL1, GOLGA1, STARD7, SELENOM, CD300LG, ASAP2, GNAO1, GCAT, VPS13A, HSDL2, MAP1B, PERM1, UQCC1, LCP1, MRPL50, RPL18A, SSR1, SKIC3, ACAT1, DIP2C, PPIF, MYH2, DNPEP, PLEKHO2, ANO10, TUBB2B, UBAP2, COG6, MVK, AP3B1, HR, PISD, CTSK, MNDA, SNX6, DMAC2, NAPG, CD44, ITM2B, MRPL4, SYNJ2BP-COX16, HACD2, NUDT2, EMB, EIF3D, CHMP4A, TRMT10C, TIMM21, PRKG1, CAP1, RAB3GAP2, ITGA6, ITIH2, KLHL40, ILK, C1orf50, PCOLCE, TUFM, TUBA1A, UBE2J1, OSTC, ALDH1A2, CADPS, COX20, PLG, PFDN5, BSG, SCARB2, LIPA, TMEM43, COASY, NAPB, ICE2, LRRC39, ASPN, GPD2, MRPL43, CCT2, STAT1, CAMK2D, AK3, SON, PCID2, AFG2A, TRMT2A, PPM1A, NDUFS5, EIF4A1, NUDT19, FRYL, STK4, ATG7, TIMP1, TACC2, SEC23A, CPSF2, NUCB1, SAMD9L, RAB11FIP5, CCDC6, PCNT, MYD88, ACE, SEPTIN2, JPH1, CD302, TPM4, POGLUT3, BDH2, VDAC3, MPI, TDRD7, SMARCA5, AK2, PAPLN, GALK2, FDPS, NDUFB6, ARPC1B, MYOM3, LMAN1, KIF3B, ATP5F1C, CYP4B1, SLC25A21, ZC3H18, OXSM, UGDH, ABI3BP, VCAM1, CCDC25, DBI, TIMM17B, OXCT1, PECR, ABCA8, ASAH1, CA4, IARS1, PPP2R5A, FXYD1, MCAM, STAU1, TRMT1L, ARCN1, C6, B3GAT3, EML2, CCT8, PDK3, EIF4G1, PCNA, USO1, ACLY, PRPF40A, SUGCT, VTN, TMED5, SNTA1, WARS2, FAM120A, ARPC3, KLHDC8A, LGALS3BP, PTGFRN, RNF123, HDHD3, DYNLT1, AP2B1, MB21D2, MYO1E, KNG1, BCKDHA, GTF3C4, RAB13, ME3, PLN, ACACB, ROCK2, RHEB, ECHS1, CD99L2, CA3, COPS4, H2BC21, PFKM, MRPS23, EIF3J, CCDC90B, RRAS2, NUDT9, SKIC2, RCN2, CALR, ZYX, RAB6A, ARL1, SPECC1L, ARHGAP18, MARS2, TNNI3, ERO1A, ABCF1, NES, YARS1, TSNAX, BAX, TUBA1B, TRAPPC3, PICALM, DNPH1, MFN2, ARFGEF2, CAP2, ATP1A1, ADPRH, AAMDC, ACBD5, GGPS1, BCO2, FLNA, ARPC2, CD14, NDUFA6, AK1, SLC12A4, TRIAP1, COL12A1, GLIPR2, CMAS, SRL, CS, DHTKD1, RNF213, ASPM, ITGB5, TMED9, ASPA, TNPO2, DDX23, RALY, RHOT1, IPO7, CBFB, RPL13A, MIF, WIPI1, FCER1G, KGD4, SMAP1, NIBAN2, MRPL39, RDH14, EIF6, SLC4A1, RPL27, CCT3, ABR, PARS2, SAT2, RAP2C, FLII, PREX1, MINDY2, MYL4, AARSD1, TMEM182, ABCC1, TM6SF1, WASHC5, HTRA2, MPST, TOMM40L, AEBP1, IMPA1, PPP1R7, GCSH, BCKDK, CERS4, TKT, DTYMK, DIAPH2, MYH3, SLC2A4, SFRP1, OAT, DNAJA4, MRPL15, NDUFS6, OLA1, MYH10, ORMDL3, MRPS28, IFI44L, COQ8A, PLP2, PHB1, PLBD2, ARHGDIB, ATP6V1C1, CNDP2, ANKRD13A, PRP4K, SLC29A1, UBA5, WNK1, ACADM, NUDT21, TRDN, MTCH1, CACNA1C, SPTBN4, SLC25A19, NCBP1, MRPS26, PGRMC1, ALG8, REPS1, ASNS, SPON1, PGM1, FLNC, TNPO1, NAPRT, MYBPC1, SPARCL1, CUL1, GJB3, AP3M1, PMPCB, SYNPO2L, SEC24A, FHOD3, PRPF6, EIF3C, TPI1, NPTN, MYH4, GUK1, ACSF2, ADA, EEA1, NAE1, AIFM1, ERGIC1, GPHN, CEP128, TSLIG3A, CD200, SLC9C1, SH3GL2, COQ7, COL18A1, PPFIA1, RER1, ERI3, SLC27A3, DPP6, HAGH, HIBADH, COPS2, TPP1, GLS, PLOD3, PRKAB1, ARFIP1, ACSM5, PDIA3, PIWIL4, PRDX4, IQGAP1, RDH10, FABP5, CD2AP, PGRMC2, FCHO2, TEK, ASCC2, PM20D2, SGCA, NDUFA10, NDUFAF3, FAM3C, ATG9A, KALRN, FHL1, BAG3, KIF2A, ACSS1, COXFA4, GNAI3, HSPG2, ACP6, NUFIP2, CAV2, NUDT1, MRPS25, TNNT2, MRPL38, ATP5ME, MRPL45, AUH, MYL6, AGT, GBP1, IFIT2, KIAA1191, ADCY9, GBF1, NDUFS1, NEBL, CTSH, CCDC51, CTSV, PLPBP, ETFA, ACTR1B, VAC14, HSPA9, RAB27A, P4HA1, MAP3K5, ITCH, COX6B1, EFEMP1, BID, SLAIN2, NUBPL, SLC7A5, COQ6, CMPK2, PRUNE2, EIF3E, PCDH7, LDHB, CD9, MT-CYB, FTL, AP1G1, TWF2, SERPINA6, PFDN2, TMEM245, MRPS10, EIF2S2, DMD, CDH5, RPS25, QARS1, FMO2, OSBPL9, LXN, SQSTM1, ABCB8, ARHGEF1, CCT6A, SH3BGR, F11R, APOC1, FKBP3, ISG15, MCU, UBQLN1, MRPL47, PTGES, CTSC, GORASP2, AMPD2, ISOC2, PLCG1, TNNI1, MRPS15, TCOF1, PROB1, CKB, LARGE1, DHRS1, SUB1, MYOF, HYKK, CRPPA, NDUFAF6, XIRP2, NDUFAF4, MGST1, TAF10, PRG4, ANKRD2, HINT1, ATP5F1B, CAPZB, CLNS1A, GCDH, ADAMTS14, C9, PACSIN1, SRXN1, NPPA, TES, HSPA4, ABLIM1, ADGRE5, GFM2, FAM114A1, NID2, ATXN2L, BASP1, POPDC2, NUCLEOLIN, BROX, KLC1, ACADVL, STK3, ECHDC3, SEPTIN9, SPATS2L, FOXRED1, RANGAP1, AASS, SCCPDH, PPP1R14B, NDUFS2, ECI1, CTBS, PDLIM2, MTIF2, P4HB, FUNDC2, PHKB, TIMM8B, ERBIN, SMYD2, LAMP2, IMMT, NOP58, XPNPEP3, COQ9, FAM177A1, HSPH1, TJP1, MDP1, KPNA3, OAS3, GALE, ATP5F1A, HNRNPAB, CD48, BCAT2, TUBB6, CES1, EIF3A, ACTN1, AHCYL1, HDDC3, TXNDC5, HEBP2, BZW1, BST1, MRC1, CD109, TFG, NRAP, PLPP3, SPAG9, RAB24, FMNL1, CCDC80, PPP1R8, ACSL1, FARP1, EML3, MYL3, MB, ABCB1, ACADSB, ME2, COMMD8, TRIM61, BCKDHB, ATG4B, EEF1D, UGGT1, PPM1G, WDR82, GNB5, UBP1, DAB1, P4HA2, MKRN2, FKBP5, FKBP10, SCAMP2, HSCB, GCN1, CNPY4, SORBS1, PEBP1, TMEM126A, ISLR, PRKAR2A, UQCRQ, PTGR1, WDR44, SND1, SEC62, KYAT3, ILF3, RAC2, DHPS, COPS7A, CMC2, ACTN4, VPS11, MLF2, NARS2, LAMTOR5, MRPS7, RPS8, AKT3, CYB5A, CYB5R3, GOLPH3, ATP2C1, CFDP1, ADAM9, GARS1, ALDH6A1, HPCAL1, TST, YARS2, BPNT1, DBT, SLC37A4, TIGAR, EEF1G, DUT, MYOZ2, ATP1B4, ARF6, CWC27, ADPRHL1, DSC3, SERPINB6, CLASP2, MIEF2, USP9X, CD163, MRPL49, HSD17B12, KLHL31, TGFBI, SELENOF, GNA13, UQCC5, NMT1, ZFPL1, S100A1, FCGRT, DCN, NT5C1A, RBP1, PTPN1, RBPMS2, PUS1, MRPL18, PPP5C, SH3BGRL3, SNX3, APOOL, DNAJA2, HACL1, FUCA1, SLC25A1, LCMT1, ACSS2, CLEC14A, PRDX1, MFN1, LBH, P3H1, ANKMY2, STARD10, RPS28, SPRYD4, SLC3A2, NSFL1C, EHD4, PPIC, GLB1, CD36, SNCB, TM7SF2, RAB3GAP1, AGTRAP, SLC30A9, FUS, MPEG1, UBA3, MSR1, DYNC1I2, GRSF1, MVP, PODXL, VDAC1, APBB1IP, VAMP8, NIT1, CTSB, IDH3B, RYR2, MYH9, ETFB, ALDH1L1, CPSF6, GYS1, PLCD3, PPP1R12A, MUL1, AP2A1, TBC1D15, NDUFB3, MYO1F, TMX4, KANK3, SYNCRIP, ANO6, ITIH1, RNF214, LPCAT3, SGCB, CHCHD3, FARS2, TMEM143, PPP1R12B, GOLGA4, ABHD10, MTX1, MTREX, TIPRL, PON2, HK1, SENP8, ERH, PTBP3, PLD3, ALG14, AKAP7, MT-ND1, ARL8A, LAMTOR1, CYBB, LANCL1, ARHGEF6, ZC3HAV1, ACAD10, VPS53, QDPR, ESAM, PDPR, ITGB2, FBLN2, PTGIS, MAOB, GMFG, RBFOX1, SDC4, LY96, EIF3H, DPYSL3, PLA2G7, CACNB2, LAMP1, AKAP13, DPYSL4, PEPD, MYO6, FAP, MTDH, SPEG, NDUFA12, MICU1, DBNL, RINT1, TATDN1, LYPLAL1, PLS3, ACP1, CLTC, IGBP1, GPC4, SUCLG1, TRIOBP, PRKCD, SUOX, RFTN1, MRPL33, PTGES2, LHPP, ALDOA, UBE2V1, RUFY3, CISD1, AKR1D1, ADAM2, MYOC, PDCD5, DNAJC28, GSR, BDH1, MTIF3, MAPK1, H1-1, GOLM2, GAR1, LAMA2, ANKFY1, GNAS, RAB32, TPM1, DSP, GAPDHS, PPP3CC, CARNMT1, NDUFAB1, HRC, INA, ACTC1, ALDH1A3, GJA1, DPEP1, CCDC127, C3, CHORDC1, SAMM50, LRRC59, MYBPC3, SCP2, SUN2, PARP4, SRPRA, NHP2, LRRFIP2, PRAF2, RAB14, RPN1, CPT2, DUSP3, LIMS2, MCEE, LAMB1, S100A11, FOCAD, DAB2, AGPS, STT3A, RGS6, PTPN6, PAPSS1, BPHL, DDAH2, MRPL58, ZPR1, TRIM72, VNN1, PDXK, FAM114A2, PSMD5, ADHFE1, NAXD, MOGS, GNG11, RILP, SLC8A1, TRAK1, LYRM4, PRKAG2, INMT, IL18, TAOK1, ABCB7, DHDH, MIPEP, EPRS1, TMED7, LZTS2, RBMS1, IFIT5, ARK2N, ENDOG, MAPK9, DDC, SNU13, NHERF2, MYBBP1A, RPL14, CARS2, SIRPA, ATP2A2, TOR1A, MRPL1, SSPN, UBL5, C8A, SLC25A30, DPH3, ITSN2, RRAD, BCAP31, PHKA1, CAMK2A, AMT, UQCC6, CKAP5, HSD17B10, CLIC4, GALT, MRPL51, PLA2G15, TIMM10, DAPK2, AHCYL2, HOOK1, EIF3M, PDCD6IP, TIMM44, OPA3, NDUFAF1, FDX1, ACOT7, DNAH8, RAB27B, MRPL2, EFHD2, TEP1, SCRN3, NDUFS4, SRC, TOP1, PGM5, SLC25A11, STAB1, SEPTIN7, MAK16, ERBB4, COX5B, ARL15, SEC61A2, MME, NAXE, MAP4, HSPA1A, ABRAXAS2, CRABP2, DMXL2, PDK2, CMYA5, ADISSP, RIPOR1, MRPL3, GAP43, SLC25A13, RIGI, FRMD8, CKAP4, DES, SCO1, LASP1, SNCA, TINAGL1, LEMD2, MRPL14, CLPX, PCBD1, VPS37A, STRIP2, SLC25A5, MRPL42, CFH, CD93, DNM1L, CDC42EP1, AP1B1, TUBB, BUB3, JMJD7, CTSZ, GNG12, ECHDC1, MMP2, GLOD4, ANXA8, PLCL1, PFN1, SACM1L, CAPG, COG2, ACADS, FILIP1, CENPV, NDUFAF7, USP25, ENO1, ABCC4, NDRG2, UQCR10, TFPI, ABLIM3, KIF12, CTNNBL1, SRP14, COPS5, CORO6, NOP56, NUP98, HIKESHI, DTX3L, POLR2M, LYRM7, MTRES1, OSTF1, SNRPE, CYB5R1, MFGE8, DNAJB5, LGALS1, VWA8, UFC1, ENSA, DKC1, SQOR, CUL5, HSPB8, ERLIN1, SCLY, MRPS22, PAFAH2, ARHGAP5, SMTN, HMOX1, MRPL24, EPS15L1, MTPAP, NUCB2, EFL1, IDH3G, ATP6V0A1, GATB, PLPP1, NFIB, H6PD, ADAR, CDK5RAP3, SRSF4, ZNF34, MRPS18B, FASTKD4, DDAH1, MYH7, SEPTIN10, PGAM2, RETREG1, VARS1, CCT5, CLTA, TMSB4X, HSPD1, DDX1, CARD19, RTN4IP1, TOR1AIP1, GOLGA5, QRSL1, SEC13, OCIAD1, CA14, EIF4E3, TARS1, WASL, MSN, NUP50, TMOD1, GK2, OGDH, LACTB2, C11orf96, CRTAP, GPX8, CA1, CCS, SLC16A7, TMEM87B, SEC22B, GRB10, HCCS, RPS16, ART3, SDHA, NDUFA8, SHMT1, GSPT1, RAB12, DEPTOR, ATP5F1E, UROS, GADD45GIP1, SMIM20, PDXDC1, NAGLU, ACAN, MECR, LRRC20, ALAD, PCMT1, DAP3, CALCOCO2, COX17, PYGM, DNAJB4, DDX3X, PPTC7, FAHD2A, CLYBL, ENAH, TSFM, NDUFB7, SPTA1, SLC25A26, BANF1, RPL24, DNAJB12, SRP68, MAPRE1, DNER, RPS5, FBL, MRPS35, COX4I1, PHKG1, COX18, MT-CO2, SLCO2A1, HADHA, ADSS2, HDHD2, CSNK2A2, CORIN, COPZ2, ALDH7A1, PIPOX, GFPT1, TCHH, TUBB3, MIX23, TOMM40, SEPTIN11, SLC39A7, TMEM38A, GLTP, PRKAA1, LOXL2, DNAJB11, DHRS7, NIF3L1, TSR2, GPD1, YIPF3, MMAB, TWF1, BNIP3, BLVRB, STK38L, FLNB, FBXO40, GSDMD, ABCF3, TESC, SNX2, TTC32, SNX5, SRPRB, RGS10, MRPS11, TNNI3K, ADCY5, WIPF1, MCCC2, CRYL1, RPS19, HM13, LRRC10, NAA25, S100A4, FBLN1, ERP44, UQCC2, PPIH, PGM2, MRPL37, SUCLA2, MTAP, KANSL1L, CZIB, VGLL4, MLYCD, OXA1L, MMUT, ACO1, PARVA, HOMER1, PYROXD2, GSTM3, EEF2K, CEP112, LRRFIP1, TCP1, RPS12, DNAJC7, OGT, NIT2, PSMD7, MRI1, IKBIP, HSP90B1, GLG1, NENF, USP15, ACTN2, MAP2K3, GLRX3, MRPS18A, TSPAN15, ALDH5A1, L1CAM, MRPS5, GLRX2, RPS6KA5, SPCS2, ADH5, GPT2, SLC5A3, SYPL1, MYOM1, SIGLEC1, ITGB1, TMX1, PPOX, TBC1D23, FAT1, CCDC134, COPG1, MRPL44, CDH2, PEF1, HSPA4L, AARS1, HSPBP1, UBA6, ABI1, CORO1C, SHMT2, DAAM1, IPO5, SDHAF2, MAP1A, MYG1, DYNLL1, TMT1A, NRP1, OGA, SH3KBP1, PFDN1, RBKS, PSMG4, ADCY6, SEMA4B, WDFY1, DLD, PPIP5K2, MRPL16, ATL3, PSME3, TLN1, PNKD, ICAM1, INPP4B, CBR1, VPS26B, GYPC, MCUR1, PHB2, DMAC1, DHX15, PGLYRP2, MPC1, CLUH, ERMP1, CMC1, CASQ2, LOXL3, ZNF326, PPM1K, PTGR3, LDHA, MTR, NFKB2, NUDT5, SGCG, VCAN, FHIT, LIMA1, STXBP6, LGALS3, ADCY10, SERPINF1, TXN, LYN, CYP1A1, FYCO1, COPZ1, PSMD2, EIF5B, RCC1L, DHRS7C, AP1M1, CAMK2G, CAPN7, FGL2, CD59, TRIM47, LTBP2, AFG3L2, RRBP1, SRP54, FILIP1L, FN1, D2HGDH, STK38, TTC19, YWHAQ, AADAT, TARS2, ADPRS, FITM2, CACNA2D1, URI1, DDX21, ABCA6, NDUFB9, JPT1, ERC1, ISOC1, NTPCR, VCP, GRAMD4, EIF2D, GFPT2, MAPK8, MYLK3, SIRT5, HACL2, OGDHL, LTBP4, SORT1, ANGEL2, PHOSPHO1, PSMB8, SLC45A2, PTPRM, ECHDC2, SCPEP1, CRABP1, WASHC4, C8B, S100A13, RBM28, NCBP2, STAT3, TNNC1, COA3, PLEKHA6, SHOC2, HNMT, RPS15, DPY30, NUDT16, WBP11, RRM2B, CORO1A, IGF2R, EPB41L1, POLDIP3, CLTB, EOGT, PHPT1, RBM20, RAI14, PCDH1, DNAJC1, CAVIN2, IFT22, TANGO2, LIN7C, PDIA6, RPS13, ATP5PD, CYCS, SWAP70, ABHD14A-ACY1, ITPR1, GSTZ1, TMEM33, GPI, IARS2, TXNDC12, SYN1, BIN1, USP24, DTNA, DNAJC30, ADAM17, PGM2L1, ILF2, OMA1, LAMB2, EIF3B, COA7, HMGN5, TFAM, SRP72, CSDE1, THYN1, DOCK7, INPP1, NME4, NDUFB5, FN3K, DDOST, PRMT5, SEC61A1, CDKN2C, TPPP, SARS1, MFAP5, PCCB, LDHD, CAPN2, PTPRC, COX7A1, PTPMT1, DNAJC3, HOMER2, SPG7, COG3, BZW2, TVP23B, NECAP2, UGP2, FBXO21, FAM162A, SYAP1, PSMF1, CCT7, UFL1, PDIA4, MACF1, B2M, CDC37L1, SERHL2, RARS2, PDGFRB, FAM241B, SRP9, TBC1D9B, AGFG1, LRPPRC, SDHB, UCHL3, AOX1, ITGB1BP2, HACD3, DARS1, TMCO1, GSTK1, HDHD5, SUCLG2, DLST, NR3C1, TPRKB, COPA, TIMCC, ROCK1, GOPC, RDH13, CDC16, MYL2, FAF2, MYOM2, ANXA1, PFN2, MRPL40, NDUFA9, HSPA5, MIEF1, PNPT1, TUT7, WRNIP1, HYOU1, FGF1, NDUFB11, CTNND1, GRN, LIAS, RMDN3, ACOT4, PARK7, MRC2, MESD, HSPB7, PDHB, DOP1B, DENND5A, MAPK13, PKIG, SLC25A24, PCTP, CTNNB1, GOT1, MALSU1, PRDX6, VASP, RPSA, VAPA, SEL1L, TLN2, SSR3, A2M, TRADD, ATP1A2, FETUB, PDHA1, DCUN1D2, GNAI1, RPL17-C18orf32, GTPBP10, MRPL46, LGMN, ACO2, PLAA, AP2M1, GSN, ARIH2, PTRHD1, MRPL13, DDR1, THAP4, BCL2L13, CSNK1D, GLO1, ITPA, PKM, RNMT, HOGA1, MT-ATP6, PFDN4, GPN3, RUFY1, MAVS, LAMA4, PARP9, PYGB, ZC3H14, ARPC4, PPT1, CNRIP1, DYNLL2, EFHD1, ABHD11, IDH2, PLTP, HERC4, GTF2I, TBK1, NDRG1, MAP3K3, TACC3, PRKAG1, HSPE1, MTX2, P3H3, ITGA7, TIMM50, STAT6, RPL22, ABCB6, AS3MT, IFIT3, DLAT, TPM2, VPS4B, TNFAIP1, DPP3, TRAPPC6B, AIF1, APOB, PACSIN3, TOM1, ESYT1, GFM1, PLEKHA7, FTO, CPPED1, ZFYVE16, OTUD7B, SERPINH1, ANK1, LAMA1, HECTD1, CANX, ITIH3, SYNJ1, METAP1D, HADH, CEP152, YWHAB, NFU1, M6PR, PSMD14, NDUFB2, FRY, NEXN, EIF3L, MRPL19, AGK, NCEH1, STAT5B, LRRCC1, RPL18, SEC31A, SDHC, PGAM5, FNTB, TMEM11, DRAP1, SAMHD1, MAP2, TRPT1, AKAP1, TEFM, RPL10, GOT2, COMMD7, HIF1AN, ATPAF1, MTFP1, MSI2, MANF, CAPRIN1, KIFBP, TAF7, PDIA5, EPS15, C2, VIM, TOR1AIP2, ITGAV, ARL6IP1, KATNAL2, ITGA9, SLC12A2, SAMD9, TMED10, TF, YIPF6, ERP29, COPB1, EIF4E, CYBA, DLGAP4, STRN, PDE3A, NEK6, PALM, EGFLAM, NLRX1, HSD17B8, LARS1, SMYD1, VPS51, VPS18, GNB3, FBLN5, CCT4, COBL, BIN3, TRAP1, CAMK2B, ARL8B, MTPN, PTX3, PALMD, SH3BGRL, FUNDC1, CTNNA3, TNC, CUL4A, DDX5, CLU, SGCD, PPP2R3A, ACSL5, DNAJA1, GATC, MPRIP, SRSF9, GATAD2A, PLGRKT, CAND1, XIRP1, MYH6, ARFGAP1, PITRM1, MTHFD1, PAM, NADK2, MOCS2, PPA2, SLC12A9, GPX7, PLA2G4A, MLIP, RMDN1, CNPY3, NUP43, SEC63, POSTN, ACTA1, NPEPL1, TRAFD1, CLIC2, ERAL1, AP1S2, PPIB, DDB1, HSPA12B, PI4K2A, IL1RN, CLPB, HHATL, POLR3B, MMAA, ATP5PF, TUBB4A, KLHL41, DDRGK1, RABGAP1L, CLIC5, HCLS1, NPC2, SEC24C, PCP4L1, EEFSEC, TOMM5, COQ3, TIMM9, WDR1, DHRS4, GUSB, CAST, ANXA5, NT5C2, CYP2U1, ACAA2, EPB41, FADS3, EIF2S3
Column: ao4c09377_si_001.xlsx-2D_nano_Significant-GN_matched

Genes (65): MYO1F, IFIH1, COTL1, CTSC, MBL2, DBI, STAB1, ATG9A, MAVS, MSRB1, PML, CTSH, HSPD1, NFKB2, VDAC1, BNIP3, PRG4, C2, PYCARD, SAMHD1, SERPINB9, OAS2, FN1, RIGI, CYBB, TNFAIP1, PTPN6, VTN, C6, AIF1, ANKRD17, C8B, VNN1, MX2, OASL, LBP, PRDX1, PLAA, OAS3, IL18, PARP4, C9, LGALS3, ADAR, TNFAIP8, PTX3, C8A, LIPA, ILF2, LIAS, CD14, CD74, TAPBP, TAP1, MYD88, ISG15, PTPRC, CD36, TBK1, MLF2, JAM3, TINAGL1, IFIT5, CRP, PGLYRP2
Column: ao4c09377_si_001.xlsx-nano_Immune_def_r_83-Gene_name

Genes (77): LBP, SAMHD1, ANKRD17, TNFAIP1, MBL2, ADAR, IL1RN, C2, TAPBP, MAP2K3, DDX3X, PTX3, JAM3, LIAS, TLN1, OAS3, MLF2, OTUD7B, NFKB2, CD14, ATG9A, AIF1, ILF2, DBI, MYO1F, INSR, LGALS3, PML, PGLYRP2, STAB1, MYD88, PTPN6, C6, SERPINB9, IL18, C9, PYCARD, FN1, OAS2, C3, CD36, CTSH, IFI44L, PLAA, VNN1, LIPA, C8A, MAVS, H2BC21, CRP, SRC, TINAGL1, IFIT5, TNFAIP8, PARP4, BNIP3, OASL, PRG4, CYBB, RIGI, PRKCD, VTN, TBK1, USP46, TAP1, MSRB1, CD74, IFIH1, MX2, PTPRC, CTSC, PRDX1, VDAC1, C8B, ISG15, COTL1, HSPD1
Column: ao4c09377_si_001.xlsx-nano_Immune_def_r_83-GN_matched

Genes (38): VTN, CLU, TINAGL1, SPARCL1, SERPINF1, SFRP1, HSD17B12, MFGE8, EFEMP1, SOD1, DCN, AEBP1, LGALS3BP, COL6A3, LTBP2, MMP2, FGF1, APOH, CCDC80, ABI3BP, LTBP4, EGFLAM, ASPN, VCAN, FBLN2, COL12A1, LGALS1, MGP, POSTN, HSP90B1, CCN2, LGALS3, SPON1, GLG1, MYOC, BGN, TNC, TGFBI
Column: ao4c09377_si_001.xlsx-nano_ECM_40-Gene_name

Genes (40): SPON1, LGALS3, LTBP4, VTN, TNC, AEBP1, LGALS1, EFEMP1, HSP90B1, SPARCL1, MGP, POSTN, GLG1, DCN, FGF1, GPC4, VCAN, SFRP1, MYOC, TINAGL1, CLU, EGFLAM, CEP112, BGN, SOD1, SPARC, TGFBI, MMP2, CCN2, HSD17B12, FBLN2, COL6A3, MFGE8, SERPINF1, ABI3BP, LTBP2, ASPN, COL12A1, LGALS3BP, CCDC80
Column: ao4c09377_si_001.xlsx-nano_ECM_40-GN_matched

Genes (114): LIMS2, TLN2, ANXA5, HSPG2, PDLIM7, VASP, MYH7, TRIOBP, NRP1, ITGA3, SORBS1, RPL22, PRKAR2A, ACTN2, PDCD6IP, DES, FHL1, NEXN, CD9, CSRP2, ACTN4, CAP1, PPIB, RAC2, LASP1, PGM5, TNC, YWHAB, DMD, PARVA, ERBIN, ACTC1, DSC3, ARF6, RPS13, MRC2, ITGA5, ESAM, CTNNB1, RPL12, HSPA5, SCARB2, CORO1C, DAB2, ENAH, MME, CDC42EP1, RPS5, ITGA6, HSPA9, MYH9, AFDN, L1CAM, NRAP, RPL4, MCAM, ADAM17, TPM4, RPS16, PPP1R12A, YWHAQ, RRAS2, ITGA7, ILK, TJP1, IGF2R, CD99L2, ACTR2, PPFIA1, ITGB1, RPS8, ARHGEF2, ARPC1B, ADAM9, JAM3, SRP68, GJA1, DSP, PTPRC, CD44, SVIL, NDRG1, LCP1, PFN1, GSN, ARPC2, FOCAD, XIRP1, FLNB, FAP, YWHAZ, HYOU1, LIMA1, CAV2, RPL13A, ITGAV, GNA13, CD59, CDH5, ZYX, NIBAN2, TES, PLEKHA7, HACD3, REXO2, PDLIM2, MSN, HSP90B1, MPRIP, RAC1, B2M, RPS2, ITGB5, RPS19
Column: ao4c09377_si_001.xlsx-nano_Cell_jun_138-Gene_name

Genes (127): ZYX, ITGA3, PDCD6IP, NIBAN2, LIMA1, ADAM17, PDGFRB, CDH2, CSRP2, ACTR2, MPRIP, NEXN, ICAM1, ITGA7, PPIB, ENAH, ARHGEF2, PRKAR2A, LMAN2, ITGAV, DAB2, MCAM, FHL1, RPL27, CORO1C, WNK1, YWHAB, PARVA, MME, L1CAM, HACD3, TJP1, ERBB4, B2M, VIM, CAP1, PLEKHA7, RPS19, DMD, ARF6, DSC3, LCP1, RPS5, AFDN, ERBIN, YWHAZ, MYH9, MRC2, HSPA9, TRIOBP, MYH7, CAV2, HSPG2, GJA1, DSP, GNA13, TES, HSPA5, SRP68, FLNB, RPL22, HSP90B1, FOCAD, TPM4, PFN1, ANXA5, DOCK7, NRP1, CD44, LIMS2, CD99L2, LASP1, ARPC2, ACTN4, IQGAP1, TLN2, SCARB2, RAC2, RPS16, PDLIM2, RPL13A, REXO2, SVIL, CAPN2, ARPC1B, ACTN2, YWHAQ, XIRP1, ADAM9, ILK, ADGRE5, RRAS2, VASP, NRAP, ACTC1, HYOU1, NDRG1, PPFIA1, DES, CDC42EP1, CD59, SORBS1, CTNNB1, PTPRC, RPS2, ITGA5, CDH5, FAP, TLN1, PPP1R12A, RPS8, JAM3, CD9, ITGB5, ITGB1, RPS13, RHOG, RPL4, RPL12, MSN, ESAM, IGF2R, ITGA6, TNC, PGM5, PTPRM, GSN
Column: ao4c09377_si_001.xlsx-nano_Cell_jun_138-GN_matched

Genes (20): PARK7, NDUFS4, COXFA4, NDUFB3, NDUFS2, NDUFA3, NDUFS3, NDUFV2, NDUFS6, NDUFA6, NDUFB7, NDUFA10, MT-ND1, NDUFB6, NDUFS1, NDUFA2, NDUFC1, NDUFB11, NDUFA8, NDUFB9
Column: ao4c09377_si_001.xlsx-nano_NADH_23-Gene_name

Genes (22): NDUFV2, NDUFB3, NDUFB9, NDUFC1, NDUFS1, PARK7, NDUFA10, NDUFA8, NDUFA9, NDUFS4, NDUFS2, NDUFS3, NDUFB2, NDUFA2, NDUFS6, NDUFA6, NDUFA3, NDUFB11, MT-ND1, NDUFB6, COXFA4, NDUFB7
Column: ao4c09377_si_001.xlsx-nano_NADH_23-GN_matched

Genes (17): ATP5PO, AK4, ATP5F1A, AK3, ADA, AK1, SLC25A13, AMPD2, NME4, MT-ATP6, ATP5ME, ATP5PD, ADSS1, ATP5PF, ADSS2, PRPS1L1, ATP5F1B
Column: ao4c09377_si_001.xlsx-nano_Ribo_23-Gene_name

Genes (21): AMPD2, AK2, PRPS1L1, ADSS1, ATP5F1B, ATP5PO, MT-ATP6, ATP5F1E, ATP5PD, AK1, ADSS2, NME4, ATP5PF, ADA, AK3, AK4, LDHB, ATP5ME, NIPSNAP2, SLC25A13, ATP5F1A
Column: ao4c09377_si_001.xlsx-nano_Ribo_23-GN_matched

Genes (327): MYG1, HEBP2, FARS2, MCCC2, PUS1, SDHAF3, PDP1, SND1, CMC2, CKB, MRPL38, OXCT1, FUNDC2, MRPL2, PDHX, CTSB, QDPR, RARS2, MRPS28, AMT, UROS, AFG1L, NIT1, MRPL14, DNM1L, NUBPL, MRPL50, GFM1, FKBP4, MYH10, CCDC51, RCC1L, TACO1, TPP1, VARS2, GLYAT, TIMM8B, RAB32, HDDC2, CPT1B, CMPK2, GSTZ1, MMAB, CBR4, ETFA, MRPS23, ACP6, PLGRKT, ACSF2, MYOM2, MAPK14, AS3MT, NUDT2, DDX23, FAM162A, RAB24, PPIF, MRPL37, FASTKD1, PDK3, MECR, VAMP8, MRPS6, SLC25A26, METAP1D, LYRM1, SLC25A24, DIABLO, ADPRS, GATC, KIFBP, HAX1, GOLPH3, COQ8A, ETFB, OGDH, PRDX4, MTIF3, NCBP1, RDH14, MRPS35, ACADSB, TAP1, ALDH6A1, GLOD4, ACYP2, ALDH5A1, MRPL46, WARS2, KYAT3, CMC1, ACO2, ACSF3, PARS2, ALDOC, ALDH7A1, HSPA4, MRPL39, LIAS, ECHDC3, MRPL11, MRPL4, SUCLA2, NDUFAF1, NDUFAF7, GRSF1, PTGR3, GLRX2, IDH3A, TRMT10C, TSFM, MRPL24, XPNPEP3, MDH1, MIMS1, PFDN4, AASS, SLC27A3, MRM3, GLUL, GFM2, ATP5PO, NAPG, HSDL2, DHTKD1, HSPB7, DUT, BCKDK, SDHA, DDAH1, SCCPDH, TRAK1, PDHA1, PNKD, SUCLG2, GOT2, ACADL, MCEE, LACTB2, DYNLL1, SERHL2, ACACB, COA6, DBI, MSRA, MRPS25, AGPS, MRPL40, MAPK8, MRPL53, TMEM143, HDHD3, CCDC90B, MCAT, PCCA, CPT2, ECHS1, MRPL44, MTIF2, PLA2G15, NME4, HOGA1, PCBD2, COQ7, EEFSEC, PECR, MRPS18B, OAT, FXN, ME2, PPM1K, BAX, FITM2, ACLY, PYCARD, GADD45GIP1, BCKDHA, PTGES2, LARS2, TIMMDC1, PLPBP, SPRYD4, DLST, C19orf12, CLTC, MRPL15, PCCB, FASTKD4, OXSM, NT5C3A, SOD1, NDUFS5, NLRX1, MMAA, TNNC1, MRPS10, ATPAF1, ACSL1, L2HGDH, PGAM5, MRPS30, COX18, MPP7, ILF3, FOXRED1, CLYBL, HCCS, CYB5R1, OCIAD1, MTCH1, PRDX1, EARS2, MIX23, CLU, MALSU1, SCP2, COQ10B, IVD, ISCU, OPA3, TANGO2, MRPL9, FDX1, TXNRD2, OXNAD1, SNCB, GTPBP10, MRPS27, IDH3G, RMDN1, CLIC1, MMUT, ME3, MRPL45, MRPL19, NFU1, PFDN2, NADK2, CYB5A, MTRES1, SPG7, ENDOG, GATB, PPTC7, MRPS11, PDPR, YARS2, ARMC1, GPT2, MTHFD1, UQCC5, NAXE, ATAD1, IDH3B, ADH5, CYBB, LDHD, NR3C1, SLIRP, HIBCH, SUGCT, IARS2, REXO2, TRMU, MRPL43, DSP, SLC25A35, VWA8, DNAJC30, LRRC10, HDHD5, ABHD10, SLC25A19, NRDC, GCAT, RAI14, NAXD, MRPL1, CAMK2A, BPHL, MIPEP, COX20, TMEM126A, NIT2, TAMM41, SUOX, COQ6, LYRM4, ADHFE1, CCT7, SCO1, AMACR, QRSL1, VARS1, CLPB, MRPL18, NDUFAB1, MLYCD, AADAT, RDH13, CLIC4, ABCB8, DIAPH2, MRPS7, DMAC2, BCL2L13, SLC25A21, MTPAP, SHMT1, CRYAB, LYRM7, MRPS5, THNSL1, MRPL16, AGK, ALDH4A1, DLD, HAGH, ALDH1L1, SNCA, COQ9, TBC1D15, MMP2, RILP, ABHD11, GRN, GSR
Column: ao4c09377_si_001.xlsx-nano_Mitoch_364-Gene_name

Genes (350): CPT2, FAHD2A, OCIAD1, MTHFD1, MRPL46, GOLPH3, MYL2, PARS2, RCC1L, SLC25A35, VARS1, PFDN4, MMUT, PCCB, TRMT2A, SNCA, MRM3, GPT2, ACACB, MRPS11, PUS1, TMEM143, RILP, CLIC1, FARS2, AASS, HDDC2, GATC, AFG3L2, MYG1, SOD1, MRPS35, THNSL1, SLC45A2, MTCH1, MPP7, PRDX4, GTPBP10, DDX23, MIX23, COX20, MTPAP, SARS1, PCCA, MRPL14, CMC1, XPNPEP3, NDUFAF7, NAXE, CAMK2A, TIMMDC1, GCAT, MAP3K3, AP2M1, SND1, HAX1, MRPL19, BCKDK, UROS, PGAM5, MTRES1, CYBB, PLA2G15, MRPL40, TANGO2, ACADS, BAX, NT5C3A, LARS2, VGLL4, MLYCD, LRRC10, CPT1B, MRPL53, MRPL1, AS3MT, VWA8, MRPL16, SCCPDH, MDH1, NFU1, MAPK9, SUGCT, MIPEP, SUCLG2, FASTKD4, GLOD4, SLC25A19, CLIC4, UQCC5, ACO1, OXCT1, NDUFS5, AFG1L, RDH14, CTSZ, ATPAF1, MRPS18B, HEBP2, PRKCD, MRPS7, ADPRS, DUT, ECHDC3, METAP1D, OAT, MYH10, MCCC2, MRPS28, ISCU, TRMT10C, DMAC2, PYCARD, DYNLL1, MRPL50, NUDT2, CMPK2, OXNAD1, LDHB, GLUL, ACSL1, TMEM126A, PDK3, SLC25A26, CTSB, OPA3, NLRX1, RDH13, PLPBP, FAM162A, SPRYD4, GRN, CMC2, ALDH4A1, PDHA1, PCBD2, C19orf12, HOGA1, SUOX, DHRS4, COQ7, GGA2, SERHL2, SDHA, DNM1L, HAGH, IVD, NADK2, GFM1, PECR, ARMC1, TRMU, ECHS1, CLPB, MRPS25, HSPA4, CCDC90B, MRPS27, GARS1, AGK, DSP, TSFM, SLC27A3, ERBB4, LYRM4, FDX1, IDH3G, SLC25A21, FUNDC2, DNAJC30, SPG7, IDH3A, SHMT1, LYRM7, ACADSB, PTGES2, MYOM2, MRPS10, CYB5A, TIMM8B, DIAPH2, ETFB, MRPS5, MMAA, SLIRP, TPP1, ADHFE1, MMP2, GK2, NR3C1, MTG1, ACO2, CRYAB, BCKDHA, MRPS23, DDAH1, KIFBP, SLC25A24, CBR4, MRPL37, REXO2, PPM1K, MAP4K4, NAPG, ABHD11, SDHAF3, ETFA, LDHD, FKBP4, HDHD3, AGPS, MALSU1, SNCB, MTIF3, RAI14, HIBCH, COA6, FXN, MIMS1, MRPL9, HK1, GSR, MAPK13, FITM2, OXSM, ACYP2, OGDH, MRPL18, NCBP1, MRPL15, SUCLA2, GFM2, L2HGDH, GADD45GIP1, MRPL38, CLTC, LIAS, HSPB7, TAP1, FOXRED1, RAB32, COQ6, MRPL39, ABHD10, MRPL43, COQ8A, PLGRKT, CCDC51, PDP1, NRDC, TNNC1, MTIF2, BCL2L13, KYAT3, GSTZ1, MRPL4, DBI, HSDL2, MAPK8, NIT1, ALDOC, PTGR3, PDHX, GLYAT, ADH5, WARS2, ACSF3, YARS2, CYCS, IARS2, COQ10B, DLST, DLD, RAB24, LYRM1, AMT, DDR1, PPIF, MRPL2, HCCS, ACSF2, TBC1D15, ABCB8, NAXD, RMDN1, GCSH, AADAT, IDH3B, QDPR, PFDN2, QRSL1, MCAT, PPTC7, BPHL, CKB, MECR, MCEE, MRPL24, HDHD5, PRDX1, CCT7, ME2, NDUFAF1, KANSL1L, CKMT2, DHTKD1, ALDH6A1, ACLY, ACP6, NDUFAB1, ALDH1L1, LACTB2, VAMP8, CLU, GATB, SLC5A3, CLYBL, NUBPL, NIT2, MRPL44, ALDH5A1, ME3, EEFSEC, GLRX2, DIABLO, MRPS30, VPS26B, SCP2, PNKD, PDPR, GRSF1, MRPL45, SCO1, ALDH7A1, TRAK1, NME4, ILF3, RARS2, MRPL11, FASTKD1, ENDOG, MMAB, ATAD1, COX18, MSRA, GOT2, COQ9, MAPK1, ATP5PO, CYB5R1
Column: ao4c09377_si_001.xlsx-nano_Mitoch_364-GN_matched

Paper: PMC11966270 (part 3 of 3)
